Paper: PMC3355967
Source: Rummagene, which extracts columns of genes from supplementary tables. Genes are given as human symbols even where the study used another organism, and not in the table's order.

Column: fonc-02-00038.nxml--Gene_symbol
Caption: exosomes is continuously expanding on ExoCarta, a database of exosomal proteins and RNA and lipids**2**  Proteins identified in exosomes as indicated in the ExoCarta DatabaseCD9HSPA8CD63GAPDHCD81SDCBPPDCD6IPENO1ANXA2ACTBYWHAZHSP90AA1ANXA5EEF1A1YWHAEPPIAMSNCFL1ALDOAPGK1
Genes (20): ACTB ALDOA ANXA2 ANXA5 CD63 CD81 CD9 CFL1 EEF1A1 ENO1 GAPDH HSP90AA1 HSPA8 MSN PDCD6IP PGK1 PPIA SDCBP YWHAE YWHAZ
